Paper: PMC7145023
Gene lists read by software from the paper's tables and supplementary files (Rummagene). Names were converted to human gene symbols, whatever the organism studied; row order is not kept.

Column: ct9-11-e00129-s005.docx-0-Gene
Caption: SUPPLEMENTARY MATERIAL
Genes (17): BTK, CD40LG, CYBB, DCLRE1C, DKC1, FOXP3, IL10RA, MASP2, NCF1, NCF2, NOD2, POLA1, SH2D1A, STAT1, TRIM22, WAS, XIAP
